Paper: PMC12801589
Source: Rummagene, which extracts columns of genes from supplementary tables. Genes are given as human symbols even where the study used another organism, and not in the table's order.

Column: 12885_2025_Article_15395.nxml-Table_1-Name
Genes (11): ARL14, ATXN1, CCNG2, DUSP3, FGFBP3, FYB1, GAPDH, KLC3, PROS1, SACM1L, SORBS2
